Paper: PMC12770354
Source: Rummagene, which extracts columns of genes from supplementary tables. Genes are given as human symbols even where the study used another organism, and not in the table's order.

Column: 41408_2025_1438_MOESM1_ESM.pdf-1-Unnamed_0
Genes (18): ASXL1, BCOR, GATA2, IDH1, IDH2, KIT, KRAS, NRAS, PTPN11, RUNX1, SF3B1, SMC1A, SRSF2, STAG2, TET2, U2AF1, WT1, ZRSR2

Column: 41408_2025_1438_MOESM1_ESM.pdf-25-Mutation
Genes (17): ASXL1, BCOR, DNMT3A, ETV6, EZH2, GATA2, IDH1, IDH2, KIT, KRAS, NRAS, PTPN11, RUNX1, SMC1A, STAG1, STAG2, TET2

Column: 41408_2025_1438_MOESM1_ESM.pdf-29-Mutation
Genes (18): ASXL1, BCOR, DNMT3A, ETV6, EZH2, GATA2, IDH1, IDH2, JAK2, KIT, KRAS, NRAS, PTPN11, RUNX1, SMC1A, SMC3, STAG2, TET2

Column: 41408_2025_1438_MOESM1_ESM.pdf-30-Mutation
Genes (8): NPM1, PHF6, SETBP1, SF3B1, SRSF2, U2AF1, WT1, ZRSR2

Column: 41408_2025_1438_MOESM1_ESM.pdf-31-Mutation; 41408_2025_1438_MOESM1_ESM.pdf-35-Mutation
Genes (18): ASXL1, BCOR, DNMT3A, EZH2, GATA2, IDH1, IDH2, JAK2, KIT, KRAS, NRAS, PTPN11, RUNX1, SETBP1, SMC1A, SMC3, STAG2, TET2

Column: 41408_2025_1438_MOESM1_ESM.pdf-39-Mutation; 41408_2025_1438_MOESM1_ESM.pdf-41-Mutation
Genes (13): DNMT3A, GATA2, IDH1, IDH2, KRAS, NRAS, PTPN11, SMC1A, SRSF2, STAG1, TET2, WT1, ZRSR2

Column: 41408_2025_1438_MOESM1_ESM.pdf-43-Mutation
Genes (10): DNMT3A, GATA2, IDH1, IDH2, KRAS, NRAS, PTPN11, SMC1A, TET2, WT1
